Paper: PMC6107367
Gene lists read by software from the paper's tables and supplementary files (Rummagene). Names were converted to human gene symbols, whatever the organism studied; row order is not kept.

Column: NIHMS938028-supplement-7.xlsx-PATHWAYS-Supplementary_Table_6_Genes_in_cancer_pathways
Caption: with mutations, frequently truncating, in epigenetic modifiers or chromatin remodeling genes (Fig. 1c,d and **Supplementary Table 6**)
Genes (52): PIK3R1, ATM, MBD1, PIK3R2, PTEN, CCND1, CDK12, KDM6A, MAP2K4, MTOR, BRCA2, CTNNB1, APC, BRAF, PRPF8, NF1, AXIN1, AXIN2, RNF43, FANCA, HRAS, PIK3CA, TCERG1, SETDB1, RB1, CDKN1B, ARID1A, ATR, TSC2, CDK4, SMARCAD1, KMT2C, KMT2A, KRAS, ARID2, MRE11, PALB2, SETD2, SF3B1, PIK3CB, BRCA1, ARID4A, RASA1, KMT2D, SMARCA1, ZNRF3, GEMIN5, U2AF1, MAP2K1, MAP3K1, AKT1, TSC1

Column: NIHMS938028-supplement-6.xlsx-SMGs-Supplementary_Table_4_list_of_significantly_mutated_genes_SMGs_across_1013_samples_using_MutSig2CV
Caption: (Methods) identified 97 significantly recurrently mutated genes (SMGs) (Fig. 1a,b; Supplementary Fig. 3, 4a-c; **Supplementary Table 4**)
Genes (337): KDM6A, RUSC2, GRIK2, STAB2, MFGE8, NFE2L3, PROKR2, CRYBB1, HBQ1, MED12, NDST2, PATJ, STAT4, ZNF660, NBPF1, SPATA18, ZNF770, NLRC4, SPOP, TBC1D2, PIK3R1, DBN1, MYBPC3, TCN1, SMARCA1, CTNNB1, OCRL, SSB, NT5C2, GGT5, FNDC4, LCA5L, ARID1A, PYHIN1, VEGFB, RBM39, CDC23, ZNF208, IKBKB, COQ5, RPGR, PALB2, SAMD9, SNAPC1, XYLT2, ARID2, DDX23, NUP107, ZNF254, XPO1, CNOT10, MAS1, FOXA1, L3MBTL4, RPP21, JADE2, GPATCH8, CFAP251, CD74, ZMYM3, PTEN, POLR1F, LRRC27, RMI1, SLC29A1, RIPK4, EPB41L4B, ZBTB20, GATAD1, OPTN, CALCOCO1, CDH1, CCDC183, LRP1, ADRB3, GPR37L1, ZNF678, CYP1A1, PXK, PCYOX1L, AFF2, OR4P4, ZNF493, KRAS, DPP4, U2AF1, SLC4A2, ADAMTS8, NEXN, GRB14, PIK3CA, GADL1, DEAF1, CHD1, ZFC3H1, SPPL2A, KRT74, ZNF502, PTH1R, PIK3R4, SECISBP2L, GTPBP10, KMT2C, MATN4, RPL19, TRAK2, PPL, H2BC21, ZNF578, YJEFN3, ESRP1, MET, NMU, VSIR, UNC13D, C9, KEAP1, CHRNA6, WTAP, RB1, FGF9, MYEOV, PIK3R2, SYNE1, KMT2A, SETDB1, TCF20, HOXD4, ETV3, NID2, NCOA7, KMO, MRPL23, ABCC4, AR, JAK1, GEMIN5, CHDH, SETX, IL21, WNT2, ERF, SF3B1, MAPKBP1, PLEKHG3, RPRD2, ABCA10, PLA2G4A, TCP1, PRKDC, TSKS, RTF1, ASNS, MBD1, ITSN1, PIK3CB, PDCD11, LILRA3, IL6ST, EIF2AK3, GBA2, RNF43, PRPF8, ZFHX3, COL15A1, PRSS48, PDS5A, WNT16, NXN, ZNF107, GRB7, RERE, THTPA, NUP160, TAF1D, PHF20, TMPRSS2, SLAMF8, ZNF479, KLK2, PRPF19, TRAPPC6B, ZNF93, NCOR1, ZDHHC4, ARSG, ERICH6, IGF2R, HNRNPH1, ZZEF1, CNOT3, XYLB, UBE2I, KIAA0232, ADAMTSL4, MRE11, CCDC198, DTX2, KIF11, TBCCD1, GRIA1, ANKRD13A, EIF4G3, KCNJ15, PAX6, TRMT2A, ZNF813, MYO15A, LMTK2, LGI4, SETD2, PTPRO, TRPV2, ZMYM5, KRT15, PKD2L1, TNFRSF21, CD209, AADACL4, PLIN5, SP1, CPNE3, EFNA3, TEX11, PTPRC, LSR, PLCE1, BRAF, DSE, OSBPL3, KMT2D, APCS, SERPINA6, COL5A3, USP28, NRAP, SLC9D1, NCKAP1L, CTBP2, WASF3, BCAR3, NSUN6, CHD3, APC, ARHGAP11A, MYO3A, TAF1L, NIPA2, IDH1, BRCA2, AKT1, MGA, DHX30, RPL11, NOX3, ADGRA1, NAALADL1, LHFPL6, DLGAP3, SPTLC1, BRPF1, COL5A1, HRAS, ZNF708, FMN1, USP7, CCKBR, CDKN1B, PPP1R13B, LARP1B, NRXN2, TFDP1, CLCNKB, CHD6, C1orf159, SLC19A3, MLLT10, CR1L, ARID4A, SEC61A2, UBQLN1, SH3BP4, ECM2, USP48, SLCO2B1, CUL2, IL1R2, NARS2, MYO1A, EXOSC10, ATM, RAG1, NOS2, CUL3, TRPM4, NHSL3, ZNF695, PER2, B4GALT2, PTPN14, ANKAR, PTPRH, WWP2, SPEN, KRT75, MYBBP1A, KRTAP13-3, CHD7, EHHADH, ZNF292, MXRA8, MECOM, TP53, SEC16A, RNF31, CSNK1G1, SMAD7, LPO, ITSN2, DLGAP1, USP44, GBF1, CDC27, ERMN, RAB14, DDX46, ULK2, TAP1, SMARCAD1, EYA2, KLHL20, CDK12, ANKHD1, APBA1, PMS1, H1-1, IQGAP1

Column: NIHMS938028-supplement-6.xlsx-SMGs_assignments-Gene
Caption: (Methods) identified 97 significantly recurrently mutated genes (SMGs) (Fig. 1a,b; Supplementary Fig. 3, 4a-c; **Supplementary Table 4**)
Genes (97): TBC1D2, XPO1, AKT1, PYHIN1, TAP1, MGA, CDK12, RNF43, MED12, CHD1, KMT2A, AR, PMS1, CDKN1B, ZNF292, NDST2, CTNNB1, SPATA18, SAMD9, PDS5A, CHD6, CHD3, U2AF1, SPEN, FOXA1, SMARCA1, PAX6, KMT2D, MBD1, PIK3CA, TP53, NCOR1, SF3B1, CNOT3, ETV3, MRE11, ITSN2, PTPRC, UNC13D, KMT2C, TMPRSS2, JADE2, SETD2, MET, IDH1, ATM, TRPM4, USP28, TAF1L, COL5A3, PIK3CB, PIK3R1, APC, ZMYM3, SPOP, SLC4A2, RNF31, IGF2R, CDC27, RPRD2, ARID1A, BRCA2, CUL3, CHD7, ZFHX3, MATN4, ARID2, KDM6A, MYBBP1A, KRAS, PIK3R2, ITSN1, RAG1, COL5A1, DHX30, BRAF, KEAP1, IL6ST, HRAS, NOX3, JAK1, PPL, PALB2, ADAMTS8, PTEN, CDH1, EHHADH, ERF, WASF3, ARID4A, SETDB1, SMARCAD1, COL15A1, RB1, USP7, BRPF1, STAB2
